Paper: PMC13712624 (part 2 of 3)
Gene lists read by software from the paper's tables and supplementary files (Rummagene). Names were converted to human gene symbols, whatever the organism studied; row order is not kept.

Column: pone.0356328.s009.xlsx-Validation_sens_top2000-symbol
Genes (1596): AADAT AASS ABCA10 ABCA5 ABCA6 ABCA8 ABCA9 ABCC5 ABCG4 ABHD12B ABHD18 ABI3BP ACAA1 ACAD11 ACADSB ACOT7 ACP3 ACP5 ACP6 ACP7 ACSL1 ACSM3 ACSS3 ACTRT3 ACVR1C ACVR2A ACY3 ADAD2 ADAMTSL4 ADAMTSL5 ADAP2 ADAT2 ADCY7 ADD3 ADHFE1 ADIRF ADM ADNP ADRA1B AFG2A AGAP4 AGAP5 AGAP6 AGO1 AGO3 AGO4 AHCYL2 AHI1 AJAP1 AK1 AKIRIN2 ALAS1 ALG13 ALMS1 ALPK1 AMACR AMN AMT AMY1B AMY2B ANAPC11 ANAPC4 ANGEL2 ANGPTL1 ANGPTL4 ANK2 ANKAR ANKIB1 ANKLE1 ANKMY2 ANKRA2 ANKRD26 ANKRD31 ANKRD36 ANKRD36B ANKRD36C ANKRD44 ANKRD49 ANKRD63 ANKS1B ANXA1 ANXA3 AOPEP AP1S3 AP2S1 APBB2 APOD APOL3 AR ARB2A AREG ARG2 ARHGAP24 ARHGAP29 ARHGAP31 ARHGAP42 ARHGDIA ARHGEF26 ARHGEF6 ARHGEF9 ARID1B ARID2 ARID4A ARLN ARMCX4 ARPC1A ARPC5L ARSA ARSG ARTN ASB8 ASH1L ATAT1 ATF2 ATF7 ATF7IP ATG2B ATL2 ATM ATOSB ATP11A ATP11C ATP13A2 ATP13A4 ATP5F1D ATP6V0A2 ATP6V0A4 ATP6V0C ATP6V1B1 ATP8A1 ATR ATRX ATXN7 ATXN7L1 AURKAIP1 AUTS2 AZU1 B3GAT2 BAZ2B BBS2 BBS5 BBS9 BCAS3 BCKDHB BCL11A BCL2 BCL9 BCLAF3 BCO2 BDH2 BDP1 BHLHA9 BICRAL BLTP1 BMAL2 BNC2 BNIP3 BOC BOLA2-SMG1P6 BORCS7 BPTF BRCC3 BRD10 BTBD17 BTBD3 BTBD8 BTF3L4 BZW1 C10orf105 C19orf18 C19orf67 C1QL1 C1orf21 C2CD3 C2CD5 C5 C5orf46 C5orf52 C6orf163 C7orf57 CA13 CA6 CACHD1 CACNA2D1 CACNG3 CADM1 CADPS2 CALB2 CAMKMT CAPN3 CAPN7 CAPNS1 CAPRIN2 CAPS2 CARF CARHSP1 CASD1 CASP2 CASP8AP2 CATSPERZ CBARP CBLC CBLN4 CC2D2A CCDC124 CCDC125 CCDC146 CCDC154 CCDC166 CCDC167 CCDC171 CCDC187 CCDC191 CCDC32 CCDC7 CCDC85B CCL20 CCNA1 CCNB1IP1 CCND1 CCNE1 CCNT1 CCSER1 CCSER2 CCZ1 CD24 CDA CDC14A CDC37 CDC40 CDH19 CDH3 CDHR1 CDK12 CDKAL1 CDKN1A CDKN1C CDNF CDON CENPC CENPP CEP120 CEP126 CEP128 CEP162 CEP170 CEP192 CEP290 CEP295 CEP44 CEP68 CEP83 CEP95 CES2 CFAP20DC CFAP418 CFAP44 CFAP70 CFAP99 CFTR CHAC1 CHAT CHD6 CHD9 CHKA CHL1 CHPF CHPT1 CHRDL1 CHRNB1 CIAO2B CIB2 CILK1 CIMAP1D CIRSR CISH CITED1 CLCF1 CLCN6 CLDN10 CLDN18 CLDN34 CLDN4 CLDN6 CLDN8 CLEC12B CLEC2A CLEC2B CLEC2D CLEC4M CLIC3 CLK4 CLNS1A CLPSL1 CLYBL CMC1 CNDP2 CNFN CNGB1 CNN2 CNOT7 CNTLN CNTRL COA5 COL26A1 COL8A2 CORO1B CPED1 CPLANE1 CPTP CRBN CREBRF CRISPLD1 CRMP1 CRTAP CRTC3 CRYZL1 CSAD CSPP1 CSRNP3 CSTA CSTB CSTF3 CTPS2 CTSL CTXN1 CUL9 CWF19L2 CXCL12 CXCR5 CYP11B1 CYP27B1 CYP2B6 CYP2J2 CYP3A5 CYP4F12 CYP4X1 CYSRT1 DAPK1 DAPK3 DBT DCAF1 DCAF16 DCAKD DCD DCK DCLK1 DCN DCP1B DCT DDHD1 DDX10 DDX60 DEFB103A DEFB4B DENND4C DENND5A DENND5B DEPTOR DET1 DGKE DGLUCY DHRS7 DHX35 DIAPH2 DIS3L DISP1 DMAC2L DMAP1 DMD DNAH1 DNAJB1 DNAJB5 DNAJC27 DOCK10 DOCK9 DOP1A DPH6 DPYSL5 DRAP1 DSC2 DSG3 DUOXA2 DUS4L DUSP21 DUSP29 DYNC2H1 DYNLT3 DYRK1A DZIP3 EAF2 EBF1 EBF3 EDRF1 EED EEF1A2 EEF2K EFCAB13 EFCAB7 EFHC1 EFNA2 EFNA4 EIF2A EIF2B2 EIF3I EIF4B EIF4EBP1 ELAPOR1 ELF2 EMB EML4 EMSY ENOSF1 ENPP5 ENTREP1 EPB41L2 EPB41L4A EPC1 EPGN EPHA2 EPHA4 EPHX2 EPN1 EPN3 EPOP EPS8 ERBIN ERCC1 ERCC6L2 ERCC8 ERFE ERMAP ESRRG ETHE1 ETV5 ETV6 EVA1B EVC EXOC4 EXOSC3 EXOSC7 F3 FAAH2 FAF1 FAM117B FAM120C FAM133B FAM13A FAM13B FAM185A FAM221A FAM222A FAM25A FAM25C FAM47A FAM76B FAM89B FAN1 FANCL FANCM FAT4 FAXDC2 FBLIM1 FBN2 FBXL15 FBXO2 FBXO32 FBXO46 FBXO9 FCER2 FGF11 FGF7 FGFBP1 FGFR2 FHL5 FKBP9 FNDC3A FOSL1 FOXD3 FOXD4L5 FOXI3 FOXL2 FOXN3 FOXP1 FOXP2 FPR2 FRA10AC1 FREM1 FRZB FSCN1 FSTL3 FTO FUOM FURIN FUT8 FZR1 GABRP GAL GALK2 GALNT3 GALNT6 GAN GATAD1 GCA GGA2 GGN GHR GIGYF2 GIPC1 GK5 GLCCI1 GLTPD2 GNA15 GNG4 GOLGA8N GOLGA8O GON4L GPALPP1 GPAM GPD1L GPHN GPHRA GPR153 GPR68 GPRC5A GPRIN1 GPX6 GREM1 GRHL2 GRIN3B GRIP1 GRM5 GSTM2 GSTM4 GSTO1 GSTT2B GTF2I GTF2IRD2 GTF2IRD2B GTPBP2 GULP1 H2AC19 H3-4 H4C13 H6PD HACL1 HAS1 HAS3 HBB HCK HCN2 HECW2 HELLS HELZ HELZ2 HEPHL1 HERC1 HERC2 HES6 HES7 HGFAC HIGD1A HK2 HLF HLTF HMBOX1 HMGN2 HMOX2 HMX1 HNRNPA1 HNRNPA1L2 HNRNPU HOMER3 HOXB8 HOXB9 HPCA HPCAL1 HPS3 HPS4 HS3ST1 HS3ST3A1 HSBP1 HSD3B7 HSPBAP1 HSPH1 HTR1D ICA1 ICA1L ICAM4 ICAM5 IER3 IER5 IFI44 IFI44L IFT122 IFT172 IFT38 IFT80 IFT81 IFT88 IGF1 IGFBP2 IGFBP5 IGFBP6 IGFL4 IGIP IKBKB IKZF5 IL13RA1 IL1A IL1RN IL20RB IL4 IL4R IL7 IMMP2L INO80C INTS4 INTS6L INTU IPCEF1 IQCB1 IQGAP2 IRAK1BP1 IRF7 ISL2 ITFG2 ITGB6 ITGB7 ITGBL1 ITIH4 ITPR2 IVL JMJD6 JPT1 KANSL1L KANSL3 KAT2A KAT6A KAT6B KAT7 KBTBD3 KCNJ4 KCNK12 KCNK6 KCNS1 KCTD21 KCTD5 KDM3B KIAA0586 KIAA0753 KIAA0825 KIAA1328 KIF17 KIF27 KIF2B KIFC3 KIT KIZ KLC2 KLC3 KLF1 KLF12 KLHDC1 KLHL3 KLK10 KLK12 KMT2A KMT2E KNTC1 KRABD4 KRIT1 KRT14 KRT16 KRT17 KRT18 KRT2 KRT6B KRT75 KRT77 KRTAP1-4 L2HGDH L3MBTL4 LAMA2 LAMB4 LCE3E LDB1 LDLRAD3 LETMD1 LGALS9C LIAS LIFR LIN52 LIPG LKAAEAR1 LMLN LMOD1 LOC105379585 LONP2 LONRF1 LPAR3 LRBA LRCH1 LRIG2 LRP4 LRP6 LRRC37B LRRC39 LRRC4 LRRC45 LRRC49 LRRC74B LRRC8A LRRCC1 LUC7L LY75-CD302 LYNX1-SLURP2 LYPD6B LYPLAL1 LYSET LZTFL1 MACROD2 MADD MAFF MAGOHB MALL MAML2 MAP1B MAP2K5 MAP2K6 MAP3K1 MAP4K3 MAP4K5 MAP7D1 MAPK3 MARCKSL1 MASTL MATN2 MBD5 MBTD1 MCC MCCC1 MCM8 MCPH1 MDFI MDM4 MDN1 ME1 MED1 MED13L MED23 MEF2C MEFV MEIS2 MEOX2 METAP1D METRNL METTL17 METTL25 METTL2B MFSD12 MFSD8 MGA MGP MICU3 MIDN MIEN1 MIF MIPOL1 MIS18BP1 MISP MITF MLANA MLH3 MLLT10 MLLT3 MMP1 MMP23B MMP25 MMP7 MMS22L MNS1 MOB1B MON2 MPDZ MRE11 MRPL42 MRPS25 MRPS31 MRRF MRTFB MSH5 MSMP MSS51 MTBP MTF2 MTHFD1L MTMR8 MTR MTUS1 MVB12B MXRA5 MYCBP2 MYDGF MYEF2 MYH11 MYL6 MYLIP MYO5C N4BP2L1 N4BP2L2 NAA16 NAA20 NAA25 NAALADL2 NABP1 NADK2 NAF1 NAGS NALF2 NANOS1 NAP1L1 NAPB NAPEPLD NBAS NBEA NCOR1 NDUFAF5 NDUFAF6 NDUFB3 NEBL NECTIN2 NEGR1 NEK3 NEK9 NEMF NEO1 NEUROD1 NF1 NFATC3 NFE2L3 NFIA NFIB NFIX NFKBIB NFX1 NHLRC2 NHLRC3 NHS NIBAN2 NIPAL2 NKX2-3 NKX2-5 NMNAT3 NMRAL1 NOCT NOD1 NOL8 NOP10 NOSIP NOSTRIN NOX1 NPAT NPB NPIPA1 NPIPA5 NPIPA7 NPIPB8 NPL NR2F2 NR3C2 NRBF2 NRDE2 NRN1 NSD3 NSL1 NSMCE2 NSRP1 NSUN3 NSUN7 NTAN1 NTRK2 NUAK1 NUDT13 NUDT22 NUP214 NUP43 NVL NXN NYNRIN OARD1 ODC1 OLFM2 OPHN1 OR10H4 OR2L8 OR2T35 OR3A2 OR4C6 ORC3 ORMDL1 ORMDL2 OSCAR OXA1L P2RX5 P2RX7 P2RY14 PACRGL PAF1 PAN2 PAN3 PAQR5 PARD3B PARD6A PARM1 PARP16 PARP2 PARP8 PAX5 PAXBP1 PBX1 PC PCBD2 PCBP4 PCDHB15 PCDHB4 PCDHB5 PCID2 PCLO PCM1 PCMTD2 PCYT2 PDE1A PDE4D PDE5A PDE6G PDGFD PDLIM7 PDZD2 PET100 PEX1 PFDN2 PFKP PGAM4 PGAP1 PGF PHC3 PHF12 PHF14 PHF21A PHF23 PHF3 PHF8 PHIP PHKA2 PHLDA1 PHLDA2 PI3 PIAS1 PIBF1 PIGL PIK3C2B PIK3C2G PIK3C3 PIK3CD PIK3R1 PIP PIP4P2 PITX2 PKD2 PKM PLA2G2C PLAAT1 PLAGL1 PLAUR PLCB1 PLCB3 PLCB4 PLCD1 PLCXD1 PLEKHH1 PLEKHH2 PLGLB2 PLIN3 PLLP PLPPR2 PLSCR3 PLSCR4 PMPCB PMS1 PNISR PNLIPRP3 PNN PNP POC5 POF1B POFUT3 POGZ POLA1 POLD4 POLE POLG2 POLK POLN POM121C POT1 PPARGC1A PPDPF PPIF PPIL4 PPP1R12A PPP1R12B PPP2R2C PPP2R5B PPP4C PPP6R1 PPWD1 PREX2 PRG2 PRICKLE1 PRIM2 PRKAA1 PRKAG2 PRKD3 PRKG1 PRKN PRKX PROM1 PROS1 PROSER1 PROSER2 PRP4K PRPF3 PRR4 PRSS2 PRSS8 PRUNE2 PSENEN PSIP1 PSMB6 PTAR1 PTBP2 PTCH1 PTDSS2 PTER PTGER1 PTGER3 PTHLH PTPN13 PUS7L PUSL1 PVR PXK QPCT QSOX1 R3HDM2 RAB32 RABAC1 RABGAP1 RABGAP1L RAD50 RAET1G RALGAPA2 RAP1GAP RAP2B RAPGEF6 RASSF6 RAVER2 RAX RBM12B RBM25 RBM26 RBM28 RBM38 RBM41 RBM43 RBM45 RBMS3 RBMXL2 RBP1 RBP7 RCAN1 RCBTB1 RCOR3 REEP2 RELL2 RERG REV3L RFC1 RFT1 RFX3 RFX7 RGL1 RGS20 RGS5 RHCG RHOC RHOD RIC3 RIF1 RIMBP2 RIMS2 RIMS3 RIMS4 RMDN2 RMP64 RNF11 RNF121 RNF122 RNF125 RNF146 RNF148 RNF180 RNF222 RNF223 RNPC3 ROR1 RPAIN RPGRIP1L RPRD2 RRAGB RSF1 RSKR RSL1D1 RSPH9 RTL8C RTTN RUFY3 RUMY3 RUMY4 RUNX1T1 RWDD2B S100A12 S100A14 S100A16 S100A2 S100A6 S100A7A S100A9 S100PBP SACK1A SACM1L SAMD9L SAXO6 SBF2 SCAF8 SCAI SCAND1 SCGB1D2 SCGB2A2 SCGB2B2 SCML1 SCNM1 SCRT2 SCUBE2 SDC1 SEC31B SELENOP SEMA6A SEMA6D SENP1 SENP6 SEPSECS SEPTIN9 SERPINA1 SERPINA12 SERPINB1 SERPINB6 SERPINE1 SERTAD4 SESN1 SESN2 SETD2 SETMAR SFN SFPQ SFRP2 SGK3 SH2D2A SH3BGRL3 SH3RF2 SH3TC1 SHC1 SHD SHISAL1 SHKBP1 SHPRH SIN3A SLC10A5 SLC11A2 SLC12A2 SLC13A5 SLC16A14 SLC1A3 SLC25A12 SLC25A22 SLC25A27 SLC25A39 SLC25A40 SLC26A5 SLC2A12 SLC2A9 SLC34A2 SLC4A3 SLC5A5 SLC6A16 SLC75A1 SLC7A2 SLC9A1 SLC9A9 SLCO3A1 SLF1 SLF2 SLIT3 SLPI SLTM SLX4IP SMARCA2 SMARCAD1 SMN1 SNCB SNTB1 SNX27 SOWAHB SOWAHC SOX15 SOX9 SP1 SP100 SP4 SPAG17 SPANXC SPATA25 SPATA6 SPATA6L SPATA7 SPG11 SPHK1 SPIB SPICE1 SPIDR SPIN3 SPINK6 SPINK8 SPOCD1 SPRR1B SPRR2F SPRR3 SPRR4 SPRY1 SPRY4 SPTBN1 SPTLC3 SPTSSA SRA1 SRD5A1 SREK1 SRGAP2 SRGAP2B SRSF1 SRSF10 SRXN1 ST14 ST6GAL1 ST7L STAG1 STAMBPL1 STARD10 STARD4 STARD7 STARD9 STAT2 STAU2 STEAP1B STK17A STK32A STMN2 STX1A STXBP4 SUFU SULT1A1 SULT1E1 SULT2B1 SUPT20H SUPT3H SVEP1 SVIP SWT1 SYBU SYCP2 SYNE2 SYNPO2 TAF1 TAF13 TAFA5 TAGLN3 TAMM41 TANC1 TARBP1 TARS1 TAS2R10 TAS2R13 TAS2R14 TAS2R19 TAS2R20 TAS2R3 TAS2R31 TAS2R4 TASP1 TBC1D19 TBC1D2B TBC1D32 TBC1D4 TBC1D5 TBX15 TCERG1 TCF12 TCTN1 TDRD3 TDRP TENT2 TENT5B TERF1 TET1 TET2 TEX9 TFAP2B TFDP2 TGFA TGFBR3 TGFBR3L TGM1 THAP6 THOC2 THSD4 THUMPD2 TIA1 TICAM1 TIGD1 TIMM23B TLK2 TLR3 TM4SF1 TM4SF19 TMA16 TMED9 TMEM116 TMEM120A TMEM123 TMEM132A TMEM132D TMEM135 TMEM144 TMEM161B TMEM183A TMEM184B TMEM237 TMEM50B TMEM51 TMEM54 TMEM61 TMEM63A TMEM67 TMEM82 TMPRSS11D TMPRSS4 TMPRSS6 TMSB10 TNFAIP1 TNFRSF12A TNFRSF19 TNKS TNRC6A TNRC6B TNRC6C TNS1 TOGARAM1 TOLLIP TOP2B TOPBP1 TOR4A TPGS1 TPM1 TPP2 TPRG1 TRAF5 TRAK2 TRANK1 TRDMT1 TRIM22 TRIM4 TRIM52 TRMT13 TRNP1 TRPC1 TRPM1 TRRAP TSC22D2 TSHZ2 TSPAN17 TSPY3 TSPYL2 TSTD1 TTC14 TTC21B TTC23 TTC28 TTC3 TTC9 TTLL2 TTYH3 TUBA3E TUBB1 TUBB6 TUBE1 TUBGCP3 TUT4 TXN TXNDC16 TYMP TYRP1 UBAP1 UBE2Q2 UBE2S UBE3D UBL5 UBN2 UBR3 UCMA UGGT2 UHRF2 ULBP1 ULBP2 ULBP3 ULK4 UNC13D UPF3B UPP1 UQCC1 URAD USF3 USP17L10 USP2 USP28 USP30 USP40 USP43 USP50 UTP25 UTRN UTS2R UVRAG VAV3 VHLL VIT VKORC1 VPS13C VPS13D VPS39 VPS45 VTI1A VWA8 WDPCP WDR19 WDR35 WDR59 WDR7 WDR75 WFIKKN2 WNT6 WRN WT1 XKR7 XPC XRN1 YLPM1 YY1AP1 ZBED2 ZBED5 ZBTB20 ZBTB25 ZBTB35 ZBTB37 ZBTB40 ZC2HC1A ZC3H13 ZC3H6 ZCCHC4 ZDHHC13 ZDHHC15 ZEB2 ZFAND4 ZFHX4 ZFP14 ZFP3 ZFP30 ZFP62 ZFP69B ZFP92 ZKSCAN8 ZMAT1 ZMAT5 ZMYM3 ZNF10 ZNF100 ZNF136 ZNF138 ZNF141 ZNF148 ZNF184 ZNF185 ZNF208 ZNF225 ZNF227 ZNF248 ZNF25 ZNF251 ZNF253 ZNF256 ZNF26 ZNF260 ZNF280C ZNF280D ZNF284 ZNF3 ZNF302 ZNF318 ZNF324B ZNF326 ZNF33A ZNF33B ZNF345 ZNF347 ZNF37A ZNF383 ZNF41 ZNF418 ZNF426 ZNF43 ZNF438 ZNF44 ZNF45 ZNF461 ZNF462 ZNF484 ZNF493 ZNF502 ZNF506 ZNF507 ZNF510 ZNF518A ZNF519 ZNF525 ZNF528 ZNF550 ZNF559-ZNF177 ZNF567 ZNF570 ZNF577 ZNF596 ZNF599 ZNF618 ZNF621 ZNF622 ZNF626 ZNF649 ZNF652 ZNF66 ZNF678 ZNF680 ZNF704 ZNF708 ZNF713 ZNF717 ZNF718 ZNF721 ZNF727 ZNF740 ZNF75A ZNF763 ZNF774 ZNF789 ZNF791 ZNF81 ZNF827 ZNF84 ZNG1C ZNHIT2 ZNHIT6 ZRANB2 ZRANB3 ZSCAN16 ZSCAN26 ZSWIM5 ZYX ZZZ3

Column: pone.0356328.s009.xlsx-Keratinocyte_top2000-symbol
Genes (1896): A2ML1 AACS AAGAB AARSD1 ABCA2 ABCC3 ABCC4 ABI2 ACAA1 ACAP3 ACAT1 ACBD4 ACER3 ACKR3 ACOT2 ACOT7 ACP5 ACSL1 ACTG2 ACTN4 ACTR1A ACTR8 ACVR1 ACVR1B ACVR1C ADA ADAM23 ADAMTS2 ADAMTSL4 ADAP2 ADCK1 ADCY7 ADGRL1 ADH5 ADM AFAP1L2 AFF4 AGAP9 AGO1 AGO3 AGPAT4 AGPS AGTRAP AHCY AHDC1 AHI1 AHNAK2 AIFM1 AIMP2 AIRIM AJAP1 AKAP1 AKAP10 AKAP13 AKAP8L AKAP9 AKIP1 AKR1B10 AKR1B15 AKR1C1 AKR1C2 AKR1C3 ALAS1 ALCAM ALDH1A3 ALDH1L2 ALDOA ALG10B ALG2 AMPD2 AMY2B ANGPTL4 ANKH ANKHD1 ANKRD12 ANKRD29 ANKRD33B ANKRD36 ANKRD36B ANKRD36C ANKS3 ANO1 ANPEP ANTKMT ANXA1 AP2S1 AP3D1 AP3M2 APBA3 APBB1 APCDD1 APEX2 APLP2 APOBEC3A APOD APOL1 APOL2 AREG ARFRP1 ARG2 ARHGAP1 ARHGAP10 ARHGAP11B ARHGAP12 ARHGAP35 ARHGAP42 ARHGAP8 ARHGDIA ARHGEF10 ARHGEF12 ARHGEF19 ARHGEF26 ARID4A ARID5A ARL10 ARL17A ARMCX4 ARPC1A ARPC1B ARPC3 ARPC4 ARPC5L ARPIN ARSA ARTN ARVCF ASAP3 ASH1L ASL ATAD5 ATF6B ATG14 ATG16L2 ATG2B ATIC ATOSA ATP6V0A2 ATP6V0B ATP6V0E2 ATP6V1B1 ATP6V1D ATP7A ATRX ATXN1L ATXN2L ATXN7 AUP1 AURKA AVIL AXIN2 B3GLCT B4GALT4 B4GALT7 BAALC BAG3 BAK1 BASP1 BAX BCAR3 BCL2 BCL7A BCORL1 BDKRB1 BDP1 BEND6 BEX2 BEX4 BEX5 BFSP1 BHLHE41 BICDL1 BLCAP BLNK BLTP1 BLVRA BMAL1 BMAL2 BMP2K BMP4 BMPR1A BMPR1B BOC BOK BOP1 BORCS8 BPGM BPHL BRD10 BRD3 BRMS1 BRWD1 BSDC1 BSG BTAF1 BTN2A1 BTN2A2 BZW1 C11orf24 C17orf100 C1QTNF6 C1R C1S C1orf122 C1orf216 C1orf53 C1orf56 C21orf58 C2CD2L C2CD4A C2orf68 C5orf46 C9orf40 CA11 CA2 CADM4 CALCOCO1 CALCRL CALM1 CALML3 CAMK2D CAMKK1 CAMSAP3 CAP1 CAPN7 CAPNS1 CAPRIN1 CAPZA1 CARD6 CARHSP1 CASP8AP2 CASZ1 CAT CATSPER2 CATSPERG CAVIN3 CBFA2T2 CBLC CBLL1 CBX6 CBX7 CCDC102A CCDC124 CCDC14 CCDC144A CCDC146 CCDC191 CCDC43 CCDC51 CCDC80 CCDC86 CCDC88C CCDC92 CCL20 CCL3 CCL4 CCM2 CCN2 CCNA2 CCNB1 CCND1 CCNK CCNQ CCP110 CD14 CD24 CD248 CD34 CD47 CDC27 CDC34 CDC42 CDC42EP1 CDC42EP5 CDC42SE1 CDH3 CDHR1 CDK10 CDK11A CDK11B CDK19 CDK2 CDK5R1 CDK5RAP3 CDKN2B CDYL2 CEBPA CENATAC CENPC CEP95 CERS3 CERS5 CES1 CFAP251 CFAP263 CFAP44 CFAP70 CFB CFI CGAS CGNL1 CHAC2 CHCHD1 CHD4 CHD6 CHD8 CHI3L2 CHKA CHMP6 CHPF CHST12 CHST2 CIART CIB1 CIB2 CITED4 CKAP2 CKAP4 CLCA2 CLCC1 CLCF1 CLCN2 CLDN5 CLEC7A CLK3 CLMB CLN3 CLN6 CLTA CMAS CMYA5 CNDP2 CNGB1 CNN1 CNN2 CNP CNTN1 CNTNAP2 CNTNAP3 CNTNAP3B CNTRL COA4 COA6 COBL COL12A1 COL16A1 COL4A1 COL5A2 COL6A3 COMMD10 COMTD1 COQ7 CORO1B COTL1 COX4I2 CPNE2 CPNE8 CPOX CPPED1 CPTP CPXM1 CRAT CREBRF CRELD2 CROCC CRY1 CRY2 CRYZL1 CSF1 CSRP2 CST3 CSTA CSTB CTF1 CTPS1 CTSB CTSC CTSL CTSV CTTN CTTNBP2NL CTU1 CUL9 CWC25 CWF19L2 CXCR4 CXorf38 CYB561D2 CYB5R4 CYBA CYBC1 CYCS CYP27A1 CYP4F12 CYTH3 CZIB DAAM1 DCAF16 DCAF4 DCAKD DCPH1 DCUN1D2 DCUN1D5 DDAH2 DDIT4 DDR2 DENND3 DEPDC1 DERL1 DESI1 DGAT2 DGCR6 DHRS7 DHX40 DIXDC1 DLX3 DLX5 DMD DNAH17 DNAJB14 DNAJC14 DNAJC15 DNAJC27 DNAJC5 DNASE1 DNASE1L1 DNM1 DOHH DOLPP1 DONSON DPAGT1 DPH3 DPYD DSC2 DST DTYMK DUSP14 DUSP6 DUSP8 DVL2 DYNC2I1 DYNLT1 DYNLT3 DZIP1L E2F1 E2F6 ECM1 EDNRA EDRF1 EEF1A2 EEF1AKMT4 EEF2K EEIG1 EFHD2 EFNA3 EFNA4 EGFR EHD2 EHMT2 EIF3C EIF4E2 EIF4EBP1 EIF5A ELF2 ELK3 ELMO2 ELOVL6 EML1 EML4 ENAH ENDOG ENO1 ENOX2 ENTPD3 ENTREP1 EPB41L2 EPGN EPHA4 EPN1 EPN2 ERBB3 ERCC5 EREG ERG ERI2 ERO1A ERO1B ERVMER34-1 ESPN ETFDH ETHE1 ETS1 ETV4 ETV5 EXOC7 EXOSC2 EXOSC3 EXOSC4 EXPH5 EXTL2 EYA2 EZH1 F12 F8 FABP5 FABP6 FADS1 FAH FAM110C FAM114A2 FAM117A FAM131A FAM133B FAM161A FAM184B FAM20A FAM221A FAM24B FAM89A FAM8A1 FANK1 FASTKD4 FBF1 FBN1 FBXL20 FBXL22 FBXL6 FBXO31 FBXO45 FBXO48 FBXW5 FBXW9 FCMR FCRLB FGFBP1 FGFBP3 FHIP1B FHL3 FHOD3 FKBP11 FKBP15 FLCN FLOT2 FLRT3 FN1 FNBP4 FNIP1 FOLR1 FOXC2 FOXN3 FOXO1 FOXQ1 FRMD4A FRMD4B FRY FSCN1 FTL FUCA2 FUOM FUS FUT1 FZD7 G6PD GABPB2 GABRP GADD45A GADD45GIP1 GAL GALC GALE GALM GALNT10 GALNT11 GALNT2 GALNT3 GALNT6 GALNT7 GANC GAPDH GARRE1 GAS1 GAS7 GATAD2B GCC2 GCSH GDAP1 GDF11 GEMIN6 GGA2 GINS3 GIPC1 GJA4 GJB2 GJB3 GJB6 GLB1L2 GLIPR1 GLIPR2 GLO1 GLRX3 GLYCTK GMCL1 GMFB GMPPB GNA11 GNA15 GNG5 GNL1 GNPNAT1 GNPTAB GNPTG GOLGA4 GOLGA6L10 GOLGB1 GOSR2 GPATCH8 GPCPD1 GPHRA GPHRB GPR15LG GPR68 GPRASP1 GPRC5A GPRC5C GPRIN1 GPRIN2 GPS2 GPX3 GRAMD1A GRN GRPEL2 GRTP1 GSDMB GSDMD GSDME GSE1 GSS GSTM2 GSTO1 GSTP1 GTF2IRD2 GTF2IRD2B GTF3C6 GUCY1A1 GYG1 H1-0 H2AC6 H2AJ H2BC11 H2BC5 HACD1 HARS2 HAS3 HAUS5 HBP1 HBS1L HCAR2 HCAR3 HDAC10 HDAC5 HDAC6 HERC2 HHAT HIF1A HINFP HIP1 HIPK2 HIVEP3 HK1 HM13 HMG20B HMOX2 HNRNPA1L2 HNRNPH3 HNRNPL HOMER2 HOMER3 HOXA3 HOXA5 HOXA6 HOXB2 HOXC4 HPS4 HPSE HR HS3ST1 HS3ST3B1 HSBP1 HSD11B2 HSD17B1 HSF2 HSPA12A HSPA14 HSPA8 HTATIP2 HTR7 HTRA2 HTRA3 HUS1 HYAL3 HYPK IBA57 ICA1L ICE2 ICOSLG ID1 ID4 IDH3A IDNK IER5 IFFO2 IFI16 IFI30 IFI6 IFIT3 IFITM10 IFITM3 IFNGR2 IFRD1 IFRD2 IFT172 IFT38 IGFBP2 IGFL1 IGSF9 IL10RB IL11RA IL12RB2 IL13RA1 IL1A IL1B IL1RN IL24 IL36G IL4R IMP4 IMPA1 INHBB INO80D INO80E INPP5B INPP5K INSIG2 INTS13 INTS6 INTS8 INTU IPO9 IQCB1 IQCK IRF1 ISG15 IST1 ISYNA1 ITGA5 ITGAV ITGB6 ITGB7 ITPA IVL IVNS1ABP JADE1 JAK2 JOSD2 JPH2 JPT1 KALRN KANSL2 KAT2A KAT6A KAT7 KATNAL2 KBTBD7 KBTBD8 KCNC4 KCNJ14 KCNJ15 KCNJ8 KCNK1 KCTD10 KCTD12 KCTD20 KDM3A KHDC1L KHDRBS3 KIAA0232 KIAA1328 KIF27 KIFC3 KLC4 KLF12 KLF8 KLF9 KLHL24 KLHL29 KMT2A KMT2C KMT2E KNTC1 KPNA2 KPNA5 KRABD5 KREMEN1 KRT14 KRT16 KRT17 KRT31 KRT6A KRT6B KRT6C KRT77 KRT78 KRT80 KXD1 KYNU L3MBTL4 LAD1 LAG3 LAMA4 LAMA5 LAMP2 LARP6 LASP1NB LAT LCN2 LDB1 LDHA LEPROTL1 LFNG LGALS4 LGALS9B LHFPL2 LIG1 LIMK1 LIMS1 LIMS2 LIPG LLPH LMO7 LONP2 LONRF1 LOX LPCAT2 LPIN1 LPIN2 LRP11 LRP4 LRRC1 LRRC37A2 LRRC37B LRRC4 LRRC57 LRRC59 LRRCC1 LRRN4CL LTB4R2 LTBP1 LTBP4 LTF LY75 LYAR LYN LYNX1 LYPD6B LYPLA1 LYRM9 MAB21L4 MACC1 MACROD2 MACROH2A1 MAGED2 MAGI1 MAGIX MALL MAML2 MAN2B1 MAN2C1 MANF MAP3K3 MAP3K5 MAP4K5 MAPKAP1 MAPRE2 MARCHF3 MATN2 MBIP MBOAT2 MBTD1 MCC MCCC1 MCF2L MCTS1 MCUB MDFI MECP2 MED17 MED29 MED8 MEF2A MEF2D MEGF6 MEGF9 MEIS2 MELK MESD METAP1D METTL17 MFSD2A MGST1 MIA2 MID1IP1 MIEF2 MIIP MIPOL1 MKKS MKLN1 MLF1 MLF2 MLKL MLLT10 MLLT6 MMP1 MMP17 MMP3 MMS22L MN1 MOK MORN4 MPDZ MPP7 MPZL2 MREG MRPL12 MRPL13 MRPL17 MRPL20 MRPL27 MRPL32 MRPL35 MRPL4 MRPL58 MRPS10 MRPS12 MRPS15 MSANTD3 MSI2 MSRA MSRB1 MSX1 MT-ATP8 MT-ND3 MT-ND4L MTAP MTDH MTERF2 MTF2 MTHFD1L MTMR4 MTPN MTSS1 MTSS2 MTX2 MUC20 MVP MYBL1 MYD88 MYEOV MYH14 MYL11 MYO18A MYO5C MYOM3 MZF1 MZT2A N4BP2L2 NAA10 NAA16 NAA20 NAA35 NABP2 NAGK NANOS1 NAP1L2 NAPB NBEAL1 NBPF10 NBPF15 NBPF19 NBPF26 NCAPD3 NCBP3 NCF1 NCF4 NCLN NDUFAF3 NECAP1 NEFL NEIL1 NEMP2 NEO1 NETO2 NEXN NFATC2IP NFIB NFIC NFIX NFX1 NGEF NGF NGRN NHERF1 NICOL1 NIFK NIPAL4 NISCH NKD2 NLRC5 NMB NMI NMT2 NOCT NOM1 NOP10 NOP2 NOS1 NOTCH2NLA NOTCH4 NPHP4 NPIPA1 NPIPB11 NPIPB5 NPL NPTX1 NQO1 NQO2 NR1D2 NRDE2 NREP NRG2 NRIP1 NSDHL NT5C NTMT1 NTN4 NUDCD1 NUDT22 NUDT5 NUP37 NUS1 NVL NYNRIN OAF OAS1 OAS3 OAZ3 OCIAD2 OCLN ODC1 OGG1 OLFM2 OLFML2A OPLAH ORC5 ORMDL2 ORMDL3 OSBP2 OSBPL11 OSBPL5 OSGEP OTUB2 OTUD5 OTULIN OTULINL OXR1 P2RX7 P4HB P4HTM PABPC1L PACC1 PACS1 PALM PAMR1 PAQR3 PAQR5 PARD3 PARD3B PARP1 PARP12 PARP2 PARVA PASK PAXBP1 PBXIP1 PCED1A PCF11 PCGF1 PCLAF PCM1 PCNT PCSK1N PCSK7 PCSK9 PDCD7 PDIK1L PDK1 PDLIM2 PDLIM3 PDLIM7 PDP2 PDPK1 PDPN PDPR PDXK PDZD11 PDZK1IP1 PER1 PER2 PER3 PEX26 PFDN2 PFN1 PGAM1 PGAP1 PGBD5 PGD PGK1 PGLS PGLYRP4 PGM2 PHB2 PHF1 PHF21A PHF3 PHIP PHLDA1 PHYH PI3 PIAS2 PID1 PIK3C2B PIK3C3 PITPNA PITPNC1 PITX1 PKD1 PKM PLA2G15 PLA2G6 PLAC9 PLAU PLCD1 PLD6 PLEKHA1 PLEKHG6 PLEKHN1 PLIN3 PLK1 PLSCR1 PLSCR3 PLXDC1 PLXDC2 PLXNA3 PM20D2 PMEL PNLIPRP3 PNPLA2 PODXL2 POF1B POLD2 POLE POLE4 POLG POLG2 POLL POLR2E POLR3G POLR3H POLR3K POR POU2F2 POU2F3 PPAN PPFIA3 PPIB PPIF PPIH PPIP5K1 PPL PPM1A PPM1F PPM1G PPM1J PPM1N PPP1CA PPP1R12A PPP1R13B PPP1R3E PPTC7 PRELID1 PRELID3B PRKCA PRKD3 PRNP PROB1 PROSER3 PRPSAP2 PRR3 PRRC2B PRRG4 PRRX1 PRSS23 PRXL2C PSMA5 PSMA7 PSMB5 PSMD12 PSME3 PSMF1 PSMG1 PSORS1C2 PTAFR PTCH1 PTEN PTGER4 PTGES3 PTGS2 PTHLH PTK6 PTPN13 PTPN20 PTPN3 PTPRA PTPRG PTPRN2 PTRH2 PTS PTTG1 PUDP PVR PWWP2A PWWP2B PXDN PYGL PYROXD1 QRICH1 QSOX1 QTRT1 R3HDM2 R3HDM4 RAB10 RAB22A RAB27A RAB31 RAB38 RAB40B RAB40C RAB7A RABGGTA RABL2A RAC3 RAD50 RAD51B RAD9A RAET1G RAET1L RALA RALB RALGDS RAN RAP1B RAP2C RAPGEF3 RAPGEFL1 RARS1 RASA4 RASIP1 RAVER1 RAVER2 RB1CC1 RBBP7 RBBP9 RBL2 RBM23 RBM4 RBM45 RBM48 RBM6 RBPJ RC3H1 RCAN1 RCAN2 RCCD1 RCN3 RDH16 RDX RECQL RECQL4 REEP3 REV3L RFTN1 RFX2 RGMB RGPD5 RGS14 RGS16 RGS20 RGS3 RHBDL1 RHCG RHOA RHOD RHOF RHOG RIC3 RIN1 RIN2 RINL RLF RNASEH2A RNASEK RND1 RND2 RNF103 RNF125 RNF128 RNF19A RNF216 RNF24 RNF39 RNF43 RNF8 RNMT RNPC3 ROBO1 ROGDI RORA RPH3AL RPL22L1 RPL26L1 RPN1 RPS6KA4 RPS6KA5 RPS6KL1 RPUSD4 RRAS2 RRM2 RRP36 RSF1 RSPH3 RTCA RTL6 RTTN RWDD4 S100A10 S100A11 S100A12 S100A13 S100A14 S100A16 S100A2 S100A3 S100A6 S100A7 S100A7A S100A8 S100A9 S1PR3 SAA2 SACK1A SAMD4A SAMD9 SASS6 SBNO1 SC5D SCCPDH SCEL SCIN SCML1 SCPEP1 SCRN1 SCUBE2 SDCBP2 SDCCAG8 SDHA SDR42E2 SEC11A SEC23IP SEMA4A SEMA4B SEMA5A SEMA6C SEMA6D SENP2 SENP3 SEPTIN4 SEPTIN9 SERBP1 SERINC2 SERP1 SERPINB1 SERPINB13 SERPINB3 SERPINB4 SERPINB5 SERPINB6 SERPINB9 SERPINE1 SERPINE2 SERPINF2 SETD1A SETD2 SFI1 SFN SFRP4 SFXN1 SFXN3 SGPP1 SH2D5 SH3BGR SH3BGRL3 SH3BP2 SH3TC1 SHB SHC1 SHISA4 SHISA5 SHPRH SHROOM2 SIAH2 SIMC1 SIN3A SIRAL1 SIRPA SIRT6 SIX5 SKA2 SKI SKIC3 SKIDA1 SLC11A2 SLC12A7 SLC16A11 SLC22A17 SLC22A3 SLC22A5 SLC24A3 SLC25A24 SLC25A29 SLC25A3 SLC25A39 SLC25A42 SLC27A1 SLC27A3 SLC28A3 SLC29A1 SLC2A9 SLC35A3 SLC35B3 SLC35D2 SLC35E2B SLC35E3 SLC35E4 SLC37A1 SLC38A5 SLC38A9 SLC39A10 SLC39A13 SLC39A6 SLC39A9 SLC41A1 SLC43A2 SLC48A1 SLC4A7 SLC52A1 SLC68A1 SLC6A15 SLC71A1 SLC75A1 SLC7A11 SLCO3A1 SLIT2 SMARCA2 SMARCC2 SMARCE1 SMC5 SMG1 SMIM12 SMIM14 SMIM3 SMO SMS SMYD4 SNAP47 SNAPC1 SNRK SNX10 SNX24 SNX27 SNX5 SNX7 SOAT1 SOCS1 SORBS2 SORCS2 SOX12 SP1 SP110 SP140L SP4 SP9 SPACDR SPAG9 SPATA13 SPATA6 SPDL1 SPEN SPG7 SPHK1 SPINK6 SPINT1 SPMIP6 SPMIP8 SPR SPRR1B SPRR2A SPRY1 SPRY4 SPRYD7 SPSB1 SPTAN1 SPTLC3 SPTSSA SQOR SRA1 SRGAP1 SRGAP2 SRI SRM SRP19 SRPK1 SRPRB SRRT SRSF10 SSBP3 SSPN SSR1 ST6GALNAC1 STAG1 STAM STEAP1 STEAP3 STEAP4 STING1 STK39 STMP1 STOM STON2 STXBP3 STYXL1 SUB1 SULF1 SULF2 SULT1A1 SUN1 SUOX SUPV3L1 SVIP SYBU SYK SYNE1 SYNE2 SYNGAP1 SYNPO2 SYNRG SYT8 TACC2 TADA1 TAF1 TAF10 TAF13 TAF3 TAF4B TAF8 TAGLN2 TALDO1 TANC1 TARS1 TBC1D17 TBC1D32 TBCE TBXAS1 TCAF2 TCF20 TCF4 TCF7 TCF7L2 TCIM TDRP TEAD4 TENM3 TESK2 TESMIN TET1 TET2 TET3 TEX30 TFAP4 TFDP2 TGFA TGFB3 TGIF2 TGM1 THAP2 THBD THEMIS2 THRA THSD1 THY1 TIGAR TIMCC TIMP3 TINF2 TIPE1 TKT TLCD5 TLE4 TM2D1 TM4SF19 TMC6 TMCO6 TMEM116 TMEM120A TMEM143 TMEM150A TMEM158 TMEM161B TMEM167A TMEM171 TMEM222 TMEM245 TMEM25 TMEM33 TMEM37 TMEM40 TMEM43 TMEM45B TMEM47 TMEM54 TMEM61 TMEM79 TMEM98 TMPRSS11D TMPRSS13 TMSB10 TMTC3 TNF TNFAIP1 TNFAIP6 TNFAIP8 TNFRSF21 TNIP2 TNNI2 TNS1 TNS3 TOM1L2 TOP2B TOPORS TOR2A TP53BP2 TP53I11 TP53I3 TPBG TPD52L2 TPI1 TPM3 TPMT TPPP TPT1 TRA2B TRAF3IP2 TRAF7 TRIM2 TRIM24 TRIM41 TRIM52 TRIM8 TRPV4 TSC1 TSC22D3 TSC22D4 TSHZ2 TSLIG3A TSLP TSNARE1 TSPAN1 TSPAN10 TSPAN17 TSPAN2 TSPYL2 TTC14 TTC19 TTC21B TTC7B TTLL3 TTYH3 TUBA1C TUBA4A TUBB2A TUBB2B TUBB3 TUBB6 TUBG1 TUBGCP4 TUFT1 TUSC1 TWF1 TXN TXNDC16 TXNDC17 TXNDC9 TYMP TYRO3 U2AF1 UBE2C UBE2F UBE2G1 UBE2K UBE2L3 UBE2N UBE2Q2 UBE2S UBL3 UBLCP1 UBN2 UBQLN2 UBR3 UBR4 UBXN7 UCHL3 UCK2 ULBP2 ULK1 UPF2 UPK3BL1 UPP1 UQCC5 URM1 USB1 USP11 USP12 USP15 USP2 USP21 USP42 USP43 USP53 USP8 UTRN UVRAG VAMP3 VCAM1 VKORC1 VLDLR VMP1 VSIG8 VSNL1 WASF3 WDR4 WDR53 WDR54 WDR59 WDR6 WDR77 WDTC1 WEE1 WFDC2 WFDC3 WFS1 WNT10B WRNIP1 WSB2 XPC XRN2 YPEL2 YTHDC1 YWHAB YWHAQ ZBED5 ZBTB10 ZBTB18 ZBTB21 ZBTB22 ZBTB35 ZBTB7C ZC2HC1C ZC3H6 ZCCHC8 ZDHHC11B ZDHHC13 ZDHHC2 ZDHHC23 ZEB2 ZFAND2A ZFP14 ZFP28 ZFP57 ZKSCAN5 ZMAT5 ZMYM2 ZNF134 ZNF135 ZNF136 ZNF148 ZNF160 ZNF185 ZNF224 ZNF230 ZNF25 ZNF251 ZNF256 ZNF26 ZNF268 ZNF273 ZNF274 ZNF283 ZNF292 ZNF3 ZNF300 ZNF302 ZNF318 ZNF324 ZNF345 ZNF350 ZNF362 ZNF426 ZNF43 ZNF432 ZNF436 ZNF438 ZNF439 ZNF44 ZNF440 ZNF445 ZNF451 ZNF493 ZNF506 ZNF519 ZNF551 ZNF557 ZNF559 ZNF562 ZNF566 ZNF568 ZNF570 ZNF584 ZNF593 ZNF595 ZNF611 ZNF615 ZNF616 ZNF644 ZNF649 ZNF652 ZNF668 ZNF682 ZNF687 ZNF696 ZNF7 ZNF701 ZNF703 ZNF704 ZNF711 ZNF718 ZNF750 ZNF768 ZNF771 ZNF774 ZNF782 ZNF786 ZNF789 ZNF791 ZNF793 ZNF821 ZNF83 ZNF830 ZNF862 ZNF880 ZNF90 ZNF92 ZNF93 ZNG1A ZNG1E ZNHIT2 ZNRF3 ZSCAN18 ZSCAN31 ZSCAN5A
